Gene lists read by software from the paper's tables and supplementary files (Rummagene). Names were converted to human gene symbols, whatever the organism studied; row order is not kept.

Genes (29): ADARB1, CACYBP, CEP250, DHCR7, DNMT1, EMG1, F2R, FGF19, FTL, HMGA1, IGFBP4, LAMC1, MCM2, NME1, PGAM5, POP1, RANGAP1, RASSF10, RUVBL1, S100A4, SLC25A36, TCF3, TGM2, TIMP2, TP53INP2, TRAP1, TXNIP, USP9X, WDR74
Column: ijms-22-12286.nxml--Symbol
Caption: histone modifier genes that interacted with the Wnt signaling pathway gene are listed in **Table 3**  Interaction of the key genes of the Wnt signaling pathways of colorectal cancer with the DEGs identified as histone modifier genesMMP7C-MycSmad3MAP3K7C-JUNTP53SSRP1SRSF3CCND1SRSF5SRSF1SMAD

Paper: PMC8623831
